Paper: PMC8200296 (part 1 of 2)
Gene lists read by software from the paper's tables and supplementary files (Rummagene). Names were converted to human gene symbols, whatever the organism studied; row order is not kept.

Column: LSA-2020-00928_TableS5.xlsx-Table_S5-Unnamed_2
Genes (147): HNRNPLL, SMARCC2, HCFC1, ARID3A, SNRNP70, RAD51, GTF2F1, ZHX2, ARNT, CCAR2, TBX3, MAFF, RBM39, SFPQ, JUN, PPARGC1A, MAZ, SYNCRIP, NFE2L2, ZFP36, SIN3B, SREBF1, ETV4, RAD21, SRSF1, PTBP1, ATF2, NR2C2, SP2, NFRKB, MXI1, BCLAF1, FUS, ZBTB7A, RBM22, NONO, YBX1, IKZF1, ATF7, IRF3, ZNF24, CHD2, KDM5A, PLRG1, HNF4A, REST, TBP, EZH2, HDAC1, NBN, YY1, RBFOX2, PHF8, ASH2L, GABPA, NR2F6, XRCC5, RFX5, TOE1, HNRNPUL1, TFAP4, EP300, RCOR1, TCF12, HNRNPK, TAF1, KAT2B, HNRNPL, ATF3, ESRRA, U2AF1, ZNF274, EHMT2, JUND, CEBPB, FOXP1, CHD4, BHLHE40, SIN3A, NCOR1, NFIC, ZMYM3, PRPF4, HDAC2, MBD4, SRF, SOX6, USF2, TARDBP, KDM1A, ELF1, FOSL2, ZKSCAN1, MYBL2, RXRA, TCF7, SRSF4, MNT, SP1, NR3C1, PHB2, ZNF207, TAF15, FOXK2, CREB1, CEBPZ, ZNF282, LCORL, SUZ12, BRCA1, ZNF384, TBL1XR1, PCBP2, NRF1, SKI, ZBTB33, ZBTB40, ETS1, MAFK, CTCF, AGO2, SMARCE1, U2AF2, HNF1A, FOXA1, CREM, RFX1, SOX13, USF1, BRD4, AGO1, FOXA2, FIP1L1, RNF2, HNRNPH1, TCF7L2, TRIM22, CBX2, HDAC6, HNF4G, HSF1, SRSF9, GATA4, PCBP1, SMC3, MAX, ATM

Column: LSA-2020-00928_TableS5.xlsx-Table_S5-Unnamed_3
Genes (232): BRD4, SKI, TFE3, PBX2, U2AF1, GABPA, SMAD4, TEAD1, KDM3A, MAZ, SUZ12, AGO2, SFPQ, RCOR2, CREM, HNRNPUL1, USF2, HBP1, LCORL, EZH2, RXRA, RFX1, ETV4, MBD4, FOSL2, NFRKB, SRSF4, ZMYM3, SIN3A, CHD4, ARNT, HOMEZ, RBFOX2, ZNF644, KAT7, SREBF1, RAD21, GTF2F1, XRCC5, ATM, ZNF207, RERE, HCFC1, U2AF2, SRF, SNRNP70, BRCA1, ZSCAN9, SP1, ZHX2, ZFP64, ZNF511, TCF7L2, FOXP1, GATAD1, ETV5, MNT, ERF, SRSF9, HNF4G, CTCF, ZNF580, MYRF, CEBPG, KAT8, SOX13, HSF1, TCF7, TBL1XR1, MXD4, RFXANK, KDM1A, ZNF3, PCBP1, SMARCE1, ZBTB40, ZBTB25, SP2, ZNF24, IKZF1, RFX5, ATF1, TBP, ZNF282, PPARGC1A, REST, HDAC2, NFE2L2, YY1, THAP11, DMAP1, KDM6A, SYNCRIP, PHF8, NFIL3, NR3C1, SMARCC2, CBX2, JUN, RBM22, BCL6, SAP130, CHD2, EP300, HNF4A, RFX3, KMT2B, HLF, ELF1, MLX, TEAD3, NFIA, HNF1A, NBN, ATF7, JUND, CEBPA, CREB1, RCOR1, IRF3, FOXA2, SSRP1, HHEX, SMC3, SP5, NFKBIZ, USF1, MIXL1, IKZF5, NFIC, NCOR1, HMG20B, ZNF48, DNMT3B, MAFF, ARID3A, TCF12, KAT2B, KLF16, CEBPZ, TBX3, PLRG1, FIP1L1, NRF1, GATAD2A, RXRB, ZKSCAN8, ZNF7, ZFP36, NR2F6, GMEB2, ZBTB26, SIN3B, MXD3, FOXA1, FOXA3, TRIM22, MBD1, HNRNPLL, TOE1, TFAP4, SOX6, RBM39, ZNF205, MIER3, DRAP1, TARDBP, CCAR2, KLF6, RAD51, RNF2, FUS, ATF2, EHMT2, PAF1, PCBP2, AGO1, ZNF614, PTBP1, SOX5, KLF11, PHB2, SRSF1, MIER2, KLF9, CEBPB, ZGPAT, GABPB1, HNRNPL, TFDP1, BHLHE40, ZNF652, ZBTB7A, ZNF274, ZBTB33, HDAC1, ZNF384, MXI1, TAF1, IRF2, ESRRA, PRPF4, HNRNPK, TGIF2, KDM5A, RBPJ, RARA, MAFK, YBX1, MAX, HMG20A, NONO, ZKSCAN1, MYBL2, PPARG, NFYC, THRB, GATA4, ATF3, TAF15, NR2F1, AHR, HDAC6, HNRNPH1, ELF3, BCLAF1, ASH2L, FOXK2, ARID4B, ZNF792, NR2C2, ETS1

Column: LSA-2020-00928_TableS4.docx-0-Genes; LSA-2020-00928_TableS3.docx-0-gene
Genes (61): ELOVL6, ACADSB, HMGCR, PPARGC1B, FASN, SCD, YY1, ECH1, DEPTOR, CDKN1A, PEX11A, NR1H3, ACOX2, PPARD, FADS2, PPARA, GAPDH, FABP1, VDR, NR1H2, FDFT1, HMGCS1, SLC27A2, EHHADH, PLTP, ELOVL2, SREBF1, FABP5, MLX, NR1H4, NCOA3, ANGPTL4, ELOVL5, AKT1S1, TGFB2, FADS1, FOXA2, APOA1, APOA5, PPARGC1A, DHCR7, MLXIPL, RXRA, RXRB, ACSL4, ACTB, SREBF2, CPT1A, CDKN2A, ACAT2, APOB, NCOA2, NCOA1, FOXA1, APOC3, SQLE, HNF4A, MCEE, ACAT1, ACAA2, PPARG

Column: LSA-2020-00928_TableS2.xlsx-table_s2_DEGs_log2foldchange_0-Table_S2_List_of_DEGs_induced_by_YY1_knockdown
Genes (1955): CITED2, SERPINC1, ITGB2, PIAS3, KISS1R, FAS, PXYLP1, ACOX2, PORCN, KCNMB4, PLAU, KCNC4, CES1, ZNF114, HES5, AMN, HAMP, CLIC1, INAFM2, ZC3H6, ZNF503, PITPNC1, AKR1D1, SYTL4, CIAO2B, PDE8B, RAMP2, RRAD, GABARAPL2, HMGCR, RPS6KB2, COMMD2, NDST1, SEPTIN11, TGFBR1, N4BP2, GAREM1, ADAMTS4, HSD17B4, DUSP6, HAL, TMEM139, PALD1, SPART, RBP2, SHANK2, SCN1B, BTG3, DHX58, MKS1, FRMD5, JMY, SLC2A4RG, MT2A, TNS1, YPEL5, SBK1, FHL2, RTN1, GATA6, CLDN11, HCST, DEFB1, LSM6, CAPN2, DPF1, MAST4, ATAD5, PALLD, GDF7, CRIP2, DMTN, AKR1C2, MYO18B, SLC66A1, CNNM2, ZSCAN2, EEF1A2, CREB5, ZBTB4, SLC40A1, CD3D, FOSL2, AMOT, KIF27, FNDC4, COL9A2, GXYLT2, TMSB10, ABCC4, PLCD3, SLC9A8, ZNF414, TAF12, MTARC1, CLDN14, ERCC2, KCNJ10, SEC61A2, NOS3, ERCC8, IGFBP2, MYO6, HPRT1, TSPAN1, LTBP3, ITPR1, NR1H2, SYT11, JUNB, STAT6, DHFR2, FMNL3, ARHGAP45, TBC1D4, IMPA2, MSRB3, MPC1, PCSK9, AP1M2, PDK3, GBP2, WWC2, UGDH, RHBDF1, AASS, C5orf34, SMPD1, CBFB, UBE2L6, NCAPH, BAMBI, PPP1R3G, FLVCR1, SPOCK2, ALDH3A2, GRK3, BHLHE41, RABL3, FECH, ZNF513, CTSB, ORM1, POU5F1, ASAP3, RNF43, PCIF1, C1orf198, TCN2, CFAP418, RIPK4, SMIM29, STOM, MAL2, TET1, CD109, ANXA6, VDR, GCNT3, PXN, KCTD6, CTH, TTC6, DNAH17, AP4S1, C8A, PPP3CB, MT1F, TLDC2, THRB, CCDC183, HUNK, ZG16B, KANK4, UBE2H, ULK1, UPB1, DUSP18, STAMBPL1, LIPG, ACAT2, PBXIP1, NBR1, BCAR3, HIRA, FAM222B, GPC1, ERV3-1, CRIPTO, CTSC, NKIRAS1, RAPGEF6, CEP57, DYNC2LI1, ABCB8, YIPF3, C7, MXRA7, MASP1, CPA4, CHRNA5, DPP10, HMGB2, CLCN3, HNMT, SDC3, ROBO4, VEGFA, TGFB2, H2BC21, DUSP4, TNFRSF1B, SNRPF, PIR, CD163L1, FTL, NUDT19, MYOM1, TMEM86B, RAD9A, WEE1, SLC35B3, SPARC, METRN, TNFSF14, MAPK13, FAM43A, ALCAM, TOM1L2, PAPPA, CDC42SE1, DOCK4, ZNHIT2, NR4A2, WDFY2, APOA1, ADAM22, PLIN2, SPSB3, FTCD, SLC12A2, ZAP70, RHOQ, NCDN, DEPTOR, IGFL4, MYC, PACS1, PMF1, SPATA33, FAM135A, CCN1, SH2D5, MSMO1, CHPT1, CA5A, NDUFV2, EML6, EVA1B, NRARP, CP, PLEKHG4, NRP1, DTX4, ABHD15, SEC14L2, PLEKHH2, PCK2, ATP8B1, PGC, TP53INP1, EID1, GRAMD1A, IGSF1, PON2, CDHR2, LTBP2, RHBDL2, FIGN, SLC27A2, BNIP3, ZFX, TSC22D3, NARS2, FAM20C, NFATC2, DLK1, ZNF804A, AGR2, CDH2, SRPX2, SERHL2, NLRP1, CBX7, SCMH1, MSLN, ORAI3, SLC2A9, CHEK1, ZNF577, PEX1, PPARA, DYNC1LI2, ORC1, KLHDC9, RND3, PPP4C, LCE2C, NXPH3, PDIA4, SLC16A5, SQOR, MATCAP1, EDARADD, JUN, ASPH, TUB, HNF4G, TBC1D2B, PARP14, ACSL5, TEAD2, CREB3L2, NCOA3, MUC13, NAAA, SLC29A4, BABAM2, SGMS2, KLK6, PNPLA7, ART4, SPINK1, ALKAL2, AMOTL1, ARHGAP19, SLC44A1, SCGN, TGFBR2, PLEKHA6, WDR31, LENG8, S100A14, HTN1, GPR155, SH2D2A, MORC4, CYP4F2, MPZ, LCA5, BCL2L13, PYGL, SLC22A3, ABCB10, PRRT3, GINS1, DBF4, DKK1, ARSB, ZFYVE28, UTP4, PID1, GRK5, SLC2A3, MIXL1, ANXA4, CYP19A1, PWWP2B, ARSA, ADAM19, ZNF608, ZAN, ATG16L1, SDSL, POMGNT1, INAVA, DBI, IQCK, ITGA1, CDH1, ZNF714, DNMBP, ADORA1, EFHD2, OSTM1, IDI1, PIP5K1B, GPRC5A, PLCXD1, CHCHD10, TTC9, CILK1, HGSNAT, MLLT11, CD9, TMPRSS3, CAPS, TFR2, PERP, IGFBP5, ALB, EHHADH, ATP7B, TANGO2, GDF15, TRIB1, PANK3, ADAMTS14, MVK, ZBED11, UPK3A, CALB2, LRTM2, SOCS1, NR0B2, ANO8, LIPH, RBMS2, NUF2, C2orf15, MYBPH, CETP, COMMD10, ARNT2, ATP1A1, CLCN6, PIGM, BLOC1S4, DST, CD58, SGPL1, CXXC5, FAM89A, AAMDC, BTN3A2, HACD1, IL22RA1, PPP1R18, CBLB, SKP2, MCM2, ZNF22, GNAQ, FAF2, AGXT, TROAP, CHURC1, HTRA1, INKA2, CLU, ZSCAN5A, PLAC8, SLC16A10, PIK3R3, IL1R2, CAP2, SLC5A9, TK2, CTSS, GALNT10, QPCT, APOL1, PKIB, RBPMS2, DNAJC12, TIE1, WSCD1, NRP2, ABLIM3, DTD1, PSD3, PARVA, NDUFA5, PABIR3, S100A13, ARL4D, TRRAP, SERPING1, GTF2H2, FNBP1, TRADD, VSIG2, DLAT, F2RL1, SYNGR3, AXL, NUMBL, ONECUT3, SGCB, MISO1, APOA5, ACAT1, TNIK, SCARA3, SHF, RAP1GAP2, TMEM231, KRTAP2-3, ADK, ELOVL2, GLCCI1, PPP1R1A, NPHP3, STARD10, TMEM208, ZSWIM7, A1CF, NSRP1, MGAT5B, ATP2B1, SLC29A2, PRDX3, SDCCAG8, PLXNA4, SESN3, SULT1A2, TYW2, SOX6, SREK1IP1, SLC25A41, SPRY4, SYNE1, ABCA5, TXNDC15, RIN1, MACF1, FADS2, METTL25, GPCPD1, NAT14, PLB1, FAM219A, TTR, TCEAL4, WNT7B, ACSL4, EDN1, F2R, ATP1B1, KLB, FIRRM, ECE1, VAV3, PHF19, TLE3, PCCB, CACNA2D4, LAPTM4A, SLC6A8, MYCN, FANCE, YPEL3, SIX1, RASSF2, METAP1D, UNKL, ARLN, CNKSR3, LFNG, HDAC7, PCSK5, CPEB4, H4C3, KNG1, CYP8B1, ARHGAP29, PHC2, SCAPER, WDR45, ENTR1, MND1, CCDC69, CD82, MT1E, USP20, SLFN5, HIBADH, DTX3, AGBL3, ASS1, TMEM170B, CTXN1, CDKN2B, BEX1, ETFDH, CIDEC, ORAI2, INHBE, SHPK, RIPPLY3, SOX4, ALDH8A1, RAB11FIP4, UBA7, CITED4, DHRS2, IL11, SEMA7A, ITGB1, CCNDBP1, PER3, GPR160, ALDOC, NFE2, SLC39A14, ANTXR2, ELF4, LACTB2, DLG3, DUSP9, NSMF, PMAIP1, PRLR, H2BC15, IER3, TMEM67, XYLB, FKBP7, EXOC6, RTKN2, LAIR2, PLPPR1, TTLL3, RBP1, HTRA2, BICC1, ZHX1, CLDN1, KRT12, ADAMTS6, RAB3B, FOXA1, PIEZO2, IL34, COTL1, MYEOV, GDPD1, TNNI2, QSOX1, SLC38A2, KLHDC4, ROM1, ADGRG1, CDKN1A, CDCA7L, LRCH1, PAX6, UBASH3B, CYP4F3, TMEM127, PPM1H, GJC2, LTB4R, PDLIM4, ETS1, FADS1, FLRT3, ONECUT2, SELENBP1, A4GALT, IFTAP, ABTB2, CADM4, FAM227A, PRELID3A, AQP11, BTF3L4, TMEM220, SEPHS2, SLC48A1, KRT15, ENPP1, ZNF615, PJA1, ARHGAP5, NR6A1, CUEDC2, FOXO4, SYTL2, CEP126, APIP, SLC4A11, TIMP1, SERPINE1, SLC13A5, GDPD3, OSR2, PPP1R2, SAPCD2, VMP1, DNASE1, UNC93A, AFMID, S100A16, MAPK3, DAAM2, PROZ, SLC2A13, QPCTL, THAP8, PDK4, MAB21L3, SULF2, P2RX5, SETD7, ACSS1, GOLT1A, BMPR2, PTCH1, CLK1, LRRC41, NT5E, NEIL1, KRT8, AKT1S1, SH3BGRL3, DENND11, FRMD6, TEF, CPVL, TUBB6, SUGCT, BBS5, USP6NL, H2AC6, MYNN, CNN1, PRPSAP1, ZNF367, SULT2A1, YY1, LIN54, LIFR, SERPINB6, IDS, CHRAC1, SMARCA1, ARHGEF25, SLC22A9, SERTAD1, GLUD2, PDE11A, DERA, KDM4A, MID1IP1, COBL, EMP2, CYP1A1, C2CD5, CCDC198, SUSD2, LSS, SCML2, GLUD1, NR1H4, ENPP2, IL1RN, NSMCE1, PTRH1, SERINC5, FUT7, PPARGC1B, PFKFB4, JAM3, C1orf115, ORMDL2, NRTN, PCOLCE, AKR1B10, ZC2HC1C, TMEM80, MCHR1, C11orf96, ZBTB8A, ZKSCAN3, PIK3IP1, EBP, FBXO32, PTPRN2, JADE2, MRPL39, ESYT3, CCND2, HDGFL3, MAP2, CYB561, ADI1, PCK1, EPS8L3, DMKN, NIPSNAP3A, PLP2, FAM3B, CKB, DBT, MEF2D, BEX3, BGN, FERMT2, TRIM10, TAX1BP3, CMTR2, DDR1, PUS10, PLEKHA3, FDFT1, SLC12A3, RAD54L, CCNB2, TAFA5, PRSS56, MINDY2, ZFP36L1, MTCL1, PRR5L, TMEM156, ZNF684, TINAGL1, TICRR, ZFYVE1, EPC1, DIO1, VGF, ZC3HAV1L, PRR15L, MNX1, TMEM216, ARHGAP40, PRRT2, TAF9B, LY96, UGT2B10, S100A11, NCR3LG1, HS3ST3B1, EREG, EID2B, TTC5, SEL1L3, LOC124900286, ARHGEF39, MVD, CLMN, NUAK1, CLTB, PMEPA1, ARSI, MMAB, PM20D2, PLAAT3, FBLIM1, ANGPTL4, TCIM, ALDH6A1, IER2, ZFP14, FAM227B, SMIM14, GNB5, SLC6A2, H2BC12, RAB34, SSC4D, TUBB1, SGSM2, HECA, NDUFS2, RPH3AL, TUBA4A, CCDC112, SIK3, ZFHX2, CSGALNACT1, SACK1D, IRAG1, SASS6, DACT2, BAG1, CTSV, CPN2, BUB1, RBKS, TMSB4X, CORO2B, RILPL2, PCDH1, NPM3, ABCB1, ERP27, KIF20A, PLEKHN1, OXER1, CDR2L, NFKBIZ, APOH, CDH16, MACROH2A2, ORC6, TMEM9B, RERE, LIN7A, SPINT1, SLC10A7, CRABP2, TBX3, CBS, RHOC, TMEM135, PLAUR, ABTB1, TRIP13, CYBA, EFNA1, CD3G, ONECUT1, LETM2, ASAP2, CYP2S1, LGALS1, DAB2, THBS2, SYNJ2, SHISA4, ZFAND5, SIK1, SGK1, SPSB1, PAK1, ACOT2, CHI3L2, ABCG8, PHLDA2, OSCAR, IGFBP7, GTPBP3, FDPS, PTAFR, RRAGA, TMC5, THUMPD2, PLA2G12B, KIAA1549L, MGST1, ZDHHC7, LOX, PIGK, RASSF6, LOXL2, PINK1, TERT, TSPAN7, PBLD, PNPLA3, ELF5, NME3, TTYH1, EPHA1, MAPT, TRAPPC6A, RGS5, TAF1D, ENO2, ALKBH8, CCN3, ACAA2, STK10, WDTC1, TGFA, TFPI2, ALDH1A1, GRAP, SEMA3A, SRRM3, SSTR5, HYCC1, LPXN, GAS7, CD99L2, CASZ1, CCDC92, EPB41L1, TH, CERS1, BMERB1, YPEL1, SUPT3H, BTBD9, SLC30A3, NUP205, STRA6, TMPRSS5, STN1, AMER1, PIF1, PDGFA, LRIG1, ZRANB3, KLHL14, AHDC1, PRODH2, TUBB2B, CD14, TFDP1, KLF15, DSTN, ERLN, MOSPD1, TMEM52, SYNE3, NAV1, DDIT4, STARD4, RGS10, METRNL, H1-5, TXNRD2, NUDT2, KIF18B, SLC2A11, ANKRD13B, CHKA, C11orf68, CFAP57, NR1I2, CYP11A1, BATF, SNN, RECK, RBM24, SGK3, MAN1A1, KREMEN1, VASH1, AFG2B, SZT2, SH3GLB2, BCAR1, HPX, PLK4, WBP1L, SH3PXD2B, DDAH1, TLE1, MAP3K6, DHCR7, SCAND3, DAPK1, CCNG1, LAYN, NCAPD3, TFAM, RUSF1, HIP1, ATXN2L, FOSL1, COLGALT2, RTL8C, ANXA3, HEY1, MCM4, TMT1A, RASA3, SHMT2, PRTG, TRIM69, ASPM, PAEP, ODAM, CAMK2N1, LMNB1, CLYBL, TMEM59L, SHROOM4, KHNYN, VTN, ENG, POGLUT1, RAC3, CD93, SMO, MVP, ECSCR, POLE2, AHNAK2, DNMT3B, ZBTB18, BHMT2, SCARB2, BMP6, PARP3, RASGRF2, RHBDF2, TRPM4, ADH4, LYPLAL1, ITGA3, KCNQ5, ATOH8, KIF15, FTH1, SLC9A7, DNALI1, ST3GAL1, TMEM200B, ANKRD65, LYVE1, TIGD1, TRA2B, FAM234B, SLC35E4, NFATC4, CD302, ARSD, ST3GAL6, LTBP1, EHBP1, RHOBTB3, MPV17L, CYTH3, APOB, PPL, ZIC2, LRRC75B, PEG10, SP100, SCD, SERPINB9, SLC43A2, NAV2, B4GAT1, FAIM, SYT5, KITLG, SLC7A2, JAK3, MT1G, TRMT10B, HADH, RDH10, RARG, SLC2A1, TENT5A, BIRC5, P4HA1, CSF1, LYPLA2, PDE5A, AP1G1, TRIM2, PDK1, CCDC148, CXCR4, ACSM2B, LEAP2, PLK3, IFITM2, SYDE1, ZNF25, CEP41, CBX5, MIDEAS, SBF2, CCDC83, APCDD1, PDPR, MAGI1, MPZL3, GSDME, YIPF2, MRPS10, SEMA4B, CCNJL, KRT19, MTTP, MELK, PLEKHG5, KRT23, ECH1, SDHD, DYNLT2B, RBBP8NL, ZNF217, RABGGTB, MB21D2, EIF1AX, SLC51A, MPP1, CCNA2, ZNF512, ZNF397, ACOT13, PANX2, CIMAP3, ARV1, KRCC1, PARD6A, ELOVL6, PRSS23, THRA, SLC1A2, BAIAP2L1, BKGD, UEVLD, COPS4, C1orf116, QTRT1, SEMA3C, PDLIM2, TMEM74B, SLC26A1, SLC2A8, KALRN, SOHLH1, HSPA12A, BUD13, C5, PEG3, HOXA10, GMFG, PLLP, MAMSTR, ACSS2, IFITM3, SFXN3, JAG1, CCND3, RIMKLA, TRPV4, CHST13, CD7, VNN1, TEP1, PHLDA1, VIPAS39, WDR54, TLN2, C12orf75, TRIM38, NEK9, AKR1C1, MTHFD2, NABP1, LRRC73, FZD2, COX14, ATG10, MEST, NEURL1B, DPF3, CCDC102B, FKRP, RASD1, COMP, SMIM30, PCYT2, CDC25A, PTMS, TPM2, ESAM, RNF157, RAB31, PPARGC1A, SHANK3, DLGAP4, TM4SF1, PRR5, RBM47, AP1S3, PTGR1, HHEX, MT1A, INTS4, ZNFX1, TFF1, F12, USP18, FRK, ACSL1, FAM117A, TOR3A, RAB40B, CYP4F12, LMO2, PRX, LRP10, SORBS1, RCN1, TMIGD2, SEPTIN6, A1BG, KNL1, ENKD1, TUBA1A, PRF1, CTBS, DNAJB1, RMI1, ALG9, FGF9, MPZL2, DOK6, PPIC, VWA5A, ARAP3, APOL6, UBXN8, IRAK4, IGSF8, HSD17B12, CFAP263, ITIH2, KDF1, HPCAL1, TADA2B, COL4A6, C4orf36, WDR91, UBE2O, TSPAN8, GREB1L, RNF14, KLF5, CXCL8, GABARAPL1, SYNE2, CFAP44, KRT13, HK1, CEP135, SLC7A5, SERPINE2, SARDH, FABP5, MSRB2, TGFB1I1, CMTM3, CLIP4, DNASE1L1, PLCH2, ARG1, NDRG2, TMEM126B, PRPSAP2, SORL1, UBE2C, BAZ2B, STMN3, MTSS1, PSRC1, LPCAT2, F11, DDC, CBX6, AMMECR1, CD59, ZNF563, HSD17B7, STEAP2, LGALS3, SOX8, SYT13, F11R, NPAS1, FBXO44, P2RY6, PCYT1B, RHOB, FST, TMEM221, ARFGEF3, MFSD6, CEP85L, SLU7, PDE2A, DIPK1A, GDPD5, LAPTM5, RASSF3, LEF1, COMMD3, SPTLC3, ALDH1L1, IER5L, CALCOCO1, RBP4, PDE4C, MISFA, CLIP2, BEAN1, TRMT10A, STC2, TMEM106B, CCL20, THAP3, AOX1, MBNL2, ASB2, ITPRIP, ITGA2, EPHB1, NSL1, GRAMD2B, TRIM14, MATN3, MTARC2, S100A4, HSPBAP1, DGKQ, RPS6KA3, NAT8, SLC20A2, APBB2, ETV6, FUT8, DLX2, CHST14, RIPOR2, KLF9, PROM1, RSPH4A, EVL, TNFAIP8, GINS3, KIAA0319L, CCDC191, ZCCHC2, ARHGAP21, CAB39L, SH3GLB1, CYP3A5, TRIB2, CDCP1, CPA6, B3GNT3, SLC35E2B, ASB13, GDI1, BTBD16, EEIG1, TSC22D4, ISOC1, BHLHE40, PLP1, MFGE8, JADE1, STK16, MRTFA, AMPD3, DPP4, HCFC2, HSD11B2, TNS4, ITGA10, TF, NMRK1, TMEM54, ELK1, PHACTR2, SMURF2, MBTPS1, CAPRIN2, ARRDC4, NUDT15, CENPA, COA8, TAMALIN, BMF, MTA2, NPM2, DLG4, ARHGEF40, ZC3H12D, LMAN2L, AKAP6, EGR1, SQLE, MMP14, SSU72, ABCG2, POFUT4, DBNDD1, WDR5B, KISS1, IL1RAP, HEG1, ABLIM1, CYP2R1, CHST15, PDZK1, PDLIM7, GPAM, PLA2G2A, TRIM15, PDP1, MIF4GD, NCOA5, EFHD1, S100A6, UBXN10, THNSL1, OPHN1, ZNF32, ARHGAP10, GFOD1, NID1, DZIP1, ORM2, OTUB2, LMCD1, CD83, HERPUD1, POP1, MRPL11, LRP11, TCP11L2, ZNF107, MXRA8, VPS28, SLC26A2, NIPAL3, ACTR3C, LIM2, MICAL1, TRO, LRP8, PANK1, NOL3, HOMER2, HSD17B2, PAX8, TP73, EARS2, THBS3, ARHGEF17, EGLN3, BIRC7, TOMM34, MLYCD, PGRMC1, SC5D, MYO15B, CEMIP, IGSF3, MEIS3, CETN2, ATOSB, NCOA2, SLC2A4, FABP1, LIN52, COL16A1, NETO2, KCTD17, AMDHD1, NAGS, IGFBP4, CACNA1H, GAS2, TRPV2, KREMEN2, TERF2, MAP2K6, IBA57, L1CAM, ZNF704, ASB4, OSR1, FRMD3, REEP6, PAXX, FRMD4A, LRP12, ABRACL, SREBF2, CHI3L1, OAS1, CDC6, RALB, SLC38A3, RHOG, GPHA2, DECR1, ZBED3, SAA4, SERPINB8, RGN, SPRY1, TACC1, HMGCS1, TSGA10, ISM2, CNTLN, TGIF2, NUDT4, SUCLG2, TMEM17, ITGB5, AZGP1, SERPINB1, LRPPRC, FCHSD1, TMEM158, TTC31, KRT80, A2M, SPSB2, ADH6, GASK1B, CCDC171, CREG1, CLDND2, SLC17A2, TRIM50, NCOA1, POU4F1, FGFR2, SLC25A33, PTPRH, XRCC2, ZNF711, MLXIPL, HSD17B8, ALG14, KLF6, FBXO2, TIMP2, MAT1A, CHIC2, DARS2, TRAF3IP2, TAS1R1, PDCD4, CDKN2A, PLAG1, IFI27L1, SOBP, CNIH3, GDA, ABR, CLDN6, CTTNBP2NL, ZBTB46, IPO13, SELENOP, SIRPA, JDP2, CLNS1A, PLPP1, COMMD8, MYO5A, PLEKHG3, POGLUT3, CYGB, SHH, SNTB1, CC2D2A, RWDD2B, CCNP, S100A3, JUP, GNE, SNX27, PSD4, ACADSB, MECOM, DCLRE1A, LIMK1, RDH11, DUSP5, RMI2, SLC39A4, DDX19B, PSKH1, SPDL1, OSBP2, LAMB2, GDAP1, AKAP12, PCSK6, MAML3, CTHRC1, JAK2, KLHL24, ALG6, SEC61B, DGKA, GSR, DPYSL3, ZNF585A, GRIN2D, SLC4A7, NADK2, HARS2, FIBCD1, GRB10, HCN3, ATP10A, GIP, MAF, KRTAP3-1, AKIRIN1, ENDOD1, KANSL2, PAM, FCER1G, PEX11A, ENTREP3, ANKRD1, FAT1, HYLS1, AFP, NMNAT3, STAT5A, SYTL1, CKM, TESC, PEX39, ZMIZ2, LCK, GPSM1, SLC19A3, PARD3B, PDGFRB, AK4, SEC62, SP140, BIK, WNT3, CREBRF, LIPC, MCC, TMEM123, MAP1LC3B, PEX3, PLD1, IGFBP6, RORA, DRC4, AREG, CPNE2, RGS3, TMEM217, CRYBG1, FYN, FAM167B, TACC2, UCN, NBEA, HIC2, FASN, HSPG2, ASTE1, PHGDH, RNF183, VCAN, ATP8B3, SLC25A29, GOLM1, SOCS2, FAM76B, FAXC, TIGD3, ARL4A, ANKRD37, ARG2, SLC27A1, PAFAH2, IL18, ZBTB20, ZNF672, UAP1L1, NKX2-5, RNF146, ABCB4, FZD4, HK2, LACC1, CD74, MEAK7, SMOX, GLDC, PLTP, SNTA1, P2RY2, UNC5CL, SLC18B1, CLCN5, FAM110B, APEX2, CLDN4, VASP, UFSP2, ZSCAN26, ARAP1, ENOSF1, F7, ABCA7, LSP1, IDH1, DCBLD2, PHF21A, SNORC, STYXL1, ITPR3, PPP2R2B, GLIS2, C19orf33, B4GALNT3, MICAL2, CDCA7, GADD45A, FKBP3, ZNF253, GLRX, CNN3, EDA, STT3B, KATNAL1, GPX3, SLC30A10, NGFR, PWWP3B, RINL, GGT5, SDHAF2, BCAS1, PNMA1, ZNF331, MARCHF2, NEK3, CRYAB, NIPAL1, PAQR5, DLX1, SUCLA2, TSPAN5, SH3RF1, VASN, CTSE, GPR137B, SCCPDH, DLX3, RGL1, CYB561A3, RNF19A, ELK3, IL6R, TNNI3, C2orf72, TNFRSF11A, DOLPP1, TRNP1, ANAPC15, KHK, APOC3, IRX3, NUP35, UBE2E3, CEBPB, MYO10, CEBPZOS, TJP3, IGLON5, ANLN, RFX3, C4BPA, PPP1R9A, RAB15, KIF3C, OSBPL3, LSM11, SMLR1, GSTA1, IGF2, GDNF, SLCO4A1, FZD3, ZIM2, EPO, TMEM268, RIPOR1, BTBD19, FHL3, SLC25A27, C1QBP, B3GNT7, ATP6V0E1, ACTA2, CFD, PAQR9, MCEE, INPP1, CHMP4C, SPCS2, TBKBP1, TEX9, RCE1, MIS18A, SALL4, S100A2, CEMIP2, ENPP3, WDFY3, RBM4, CCDC9B, EFCAB12, C6orf132, MYCL, BMP4, RSPH3, SAT1, PNRC1, GEMIN2, TWSG1, CAMK2N2, RAVER2, MANSC1, IFI27L2, FAM241A, ST3GAL2, RIT1, SYPL2, ACSM3, CPT1A, MRPS28, RPRD1B, MISP, CUEDC1, PHYHD1, MYBL2, ZNF554, SLC37A1, SGK2, SLC5A11, FAM110C, ZNF772, F3, TNFRSF21, TGM2, GLIPR1, DCAF1, KRT18, ERCC1, ACSM2A, DLX4, KCNF1, INAFM1, RAB17, E2F8, INHBB, MPP7, GNG4, TSC22D1, FOXC1, ADGRE5
